Gene lists read by software from the paper's tables and supplementary files (Rummagene). Names were converted to human gene symbols, whatever the organism studied; row order is not kept.

Genes (1570): BMP4, CYP1A2, BCLAF1, ZNF287, ARRB2, HNF4A, SOCS2, RAP1GDS1, ABITRAM, ARHGEF25, XIAP, NUDT21, NEUROG1, PDLIM3, MAGED4, DKC1, ARHGAP4, DNMBP, C3orf52, MTMR1, RLIM, MUCL3, GPC3, TESMIN, HUNK, LIMS3, COL8A2, ASAP1, ANKRD40CL, RAC3, ARAF, PIPOX, KCNA3, PSD, FUNDC2, SLC9A2, CENPF, COX7A1, FGF18, NOL7, HNF1B, TAB3, ARTN, PSD2, GPR18, UCK1, GPR26, ERBB4, SPOP, CTAG2, WDR37, SOX3, TYROBP, FAM43B, ZNF70, CADPS, INTS15, DACH2, SAFB, KRABD4, PTGDR, ROBO4, FKBP9, HOXB13, SH3BP2, MYO1C, PARP16, PNCK, GSG1, USP2, STAP1, KRT73, NFATC3, ATP8A2, KDF1, TRPC4AP, OLFM1, LIMD2, GPR42, ITGA8, IL1RAPL2, FAM9C, NHERF2, ANK1, SGCE, PLXNA3, EPPIN, CCS, NDST2, IFNL1, SH2D1B, RAB38, EGLN2, SOX17, KCNQ1, NALCN, VIL1, CARD11, APOL1, NEFH, C8A, TECR, CD163, EPB42, KRTAP19-7, CPNE8, DDX17, AIM2, TBXT, NOP53, POLR3D, NR1H3, LRRC25, FAP, FCN2, BAP1, PAK2, BPIFA1, IL12RB2, SH2D1A, TCF19, LDHC, BCLAF3, IL10RA, CHD1L, SEC23B, CXADR, ACSL1, GPX5, KLHL21, ID1, ICA1, CLEC14A, ST6GAL1, ZNF304, OLIG2, CGGBP1, SPOCD1, ITPRID2, HERPUD1, GNL3L, EDA, TRIM36, SPINT1, SEMA4D, PTPN13, GPR61, ATMIN, TIAL1, ZNF572, ACBD6, CCR8, KCNK10, PCIF1, GNLY, ENO2, CXCL5, CBR3, ASIP, NDST3, ZNF575, CKLF, SLC5A12, COL18A1, IL2RG, COL5A1, SOSTDC1, RPL10A, VN1R2, CPXM2, GPR75, FBLIM1, EFCAB11, DDO, PRMT8, PIP4K2C, PTCH1, GANAB, TAFA3, SLC49A4, NOSIP, KLC4, VPS16, SKP1, IL6ST, EFNB3, TRAPPC10, ERBIN, TRIM69, FOXG1, COQ7, BPIFB2, STAC2, GRM7, PMP22, ZBTB8A, SYNE2, STK38, OR10H3, PIGM, AVL9, RPL39, RAB34, ARHGAP22, C1QTNF3, SIGMAR1, ACTRT1, AKAP4, ANXA8, L1CAM, FCN1, IGFBP3, GOT1, RNF152, STRBP, VKORC1, SMAD2, ALG5, CCL27, ZNF155, REEP4, DIRAS3, GRIK5, TCF3, TFPI2, HOXD10, DCANP1, PSEN2, NLRP14, WFDC10A, GAK, TRIM51, MAGEE1, CYP26C1, ZNF35, EFEMP1, GPR62, TP73, TUBB3, SLC45A2, CREB3L3, RCN2, ZP2, SORBS1, ACVRL1, HOXD4, OTOA, DDX43, DHX40, CST2, ADAMTS15, EDN3, H3-4, SNAPC4, ACAP3, TSPYL2, MTARC1, SPDYE1, CDC25A, SMG7, CASR, BCL2L2, GNAS, CKMT2, CARD19, MAP2K1, NRXN1, ZFX, PLA2G12A, CA13, LONP2, SNPH, TMEM171, GATA4, SLC35G2, RASSF1, ACSL4, LAMC3, KLHDC7A, APOC1, PFN2, FXN, ST6GALNAC3, VBP1, WDR44, FGD1, STEEP1, DLX5, RALGPS1, TIMP3, SKA1, GALNT4, RIMKLA, SLC30A2, ADGRG2, EYA2, PGK1, SNX18, TRIB1, UTP20, MRGPRX1, GLUD2, KIAA0319L, RRAGC, ADAMTSL5, CDX4, RGSL1, CNOT6, ZIM2, ZNF613, MTMR11, CPNE2, ADGRA1, RAB22A, SLC7A10, AGXT2, HINT2, RNASE8, KCTD12, CCNT2, FRMPD4, NRXN3, ATP2C1, TIMM8A, GDAP1L1, TM7SF3, SELENOP, MTCL2, VGLL4, GUCA2B, TGFBR2, ACTB, RPL8, GALNT7, RTL8C, SPRR3, RAB4A, DOK3, ARHGAP6, RBP5, DDB2, LDHAL6A, PLA2G12B, MCF2L, MXRA5, MACROH2A2, SCYL1, TLR2, SLC18B1, MPZL2, CDH8, RXRA, MRPL12, ART4, KCNJ6, TACC2, TENT5B, THAP11, HS3ST3B1, NID1, FOXL1, SLITRK4, EPHA5, H2AB3, ZNF592, CDK17, CDK7, MCM7, MPC2, EML1, TIMP1, PLAAT1, IGSF11, ADPRM, TNFRSF10C, GLIS2, HOXB2, CNTNAP3, TMEM59, ACSBG1, IRGC, ARHGEF4, DNAJC21, CNFN, NPDC1, TEP1, PI4KB, IMPACT, TSPYL5, AGBL2, SBSN, CES5A, ADAMTS6, TGM4, OCRL, UST, ACAP1, RALGPS2, PRKACA, CLIP2, MT1X, NPM2, CALY, SCN7A, ESM1, REEP2, SAMHD1, PPP3R2, EBP, GAS2, PLAC1, ADAMTS19, UPB1, TFAP4, ABCG4, DYRK1A, RLN1, RPA1, SLC22A17, MCF2, PTMS, SCNN1B, ORMDL3, RAD54L, PROX1, CBFA2T2, CAB39L, STK3, ZNF77, LSAMP, CDO1, BCORL1, PSG5, FLCN, ATP2B2, FBXO39, ADAM23, ST6GALNAC4, NT5DC3, SNX9, CD302, ZNF157, PRDM11, CHRD, DAPP1, ADAM19, MON1B, DRAXIN, KIF4A, DUSP15, TTC4, PSMD10, SLC7A3, PIR, HCN4, APOBEC2, MEST, SCUBE3, LIN28A, SST, MMP24, PTN, SRGAP1, SPAG6, SLC18A1, IGDCC4, PITX2, SBF1, IDH3G, LAMA5, LRCH3, ANO10, EPG5, GDI1, SREBF2, TMEM131L, ADGRE3, NT5DC1, CBX3, HSD3B1, BCAP31, PHTF1, DUSP14, SYT12, B3GAT3, NDST4, INSL3, IGLL1, LONRF3, ABCC5, TEX13B, TLE1, SNAI2, UHMK1, MYO1E, VSNL1, ITIH6, SESN3, MEIS3, CLDN16, LURAP1L, BRF1, ROPN1, CDH22, PORCN, NEK3, ADAM33, COMP, MYBL2, CCND2, TRIB3, PGAP1, SFRP4, EXOC3L2, GNB3, HTATIP2, NSMF, BMX, DNASE1L1, IL1B, CGN, GGA1, LCORL, UGT1A6, MC3R, FSHR, MAGEB2, LEMD2, PCLAF, TMEM25, SERPINB5, PLAGL1, SLC22A8, CYP4Z1, RPGR, GPAM, GPRASP2, ZNF385D, SGCB, HGFAC, RSPH1, TSSK3, ZNF202, NEUROG2, ZNF83, LEFTY2, GRIK1, GMEB2, SLC7A6, CHDH, LHPP, HS3ST2, TMEM164, SMS, SGPP2, ZNF569, LCN6, SGMS1, GRIA4, ZNF180, PSENEN, OR7C1, RAB9A, ATXN1, SH2D4A, ZNF197, PREX2, SUV39H1, NUS1, PLPBP, JADE3, C16orf54, SP6, FRAT2, METRN, PCDHGB7, POU4F2, HNRNPU, NOX4, CA5A, ANXA4, ARF5, CYGB, TRAF5, NLRC5, HTR3D, BMP8A, TENT4A, RBMX2, BCL2, SEPSECS, AQP7, RB1, SACK1A, TUBB2B, OGA, ZFAND5, MAGEA3, FKBP11, MAN2A2, CPNE7, SNTA1, GNAT2, TRIM31, CCDC80, DAB2IP, SCARA3, SLAMF1, PHF8, NOTCH4, ZNF875, ID4, RNF138, CSRP3, LPAR2, DMRT3, ACTL6A, ENTPD5, OTUD5, DBNDD2, RSRC1, PRDX1, PCDHB15, DPH7, EHD4, GLRA1, ITPR3, SDCBP2, NAT2, NUP98, SPRING1, PAGE5, FTSJ1, COL5A3, CYP4X1, ACOT8, GSC2, PNPLA4, MPP7, DLG3, MICAL1, EPM2A, TCP11, NSDHL, TPK1, PHF6, WARS1, TMEM54, ARAP1, OCLN, DMRTC1, WNT3A, H1-2, SLC13A5, WBP1L, OSBPL10, OR1F1, AQP8, SPTSSA, TWIST1, FLVCR2, PFKFB3, AJAP1, EMILIN3, RIPK4, IER5, NPPC, XAGE5, CAMK4, ARC, DMAP1, PRRX2, MAD2L2, RNASE6, DCD, TMEM185A, APBB1, ARSK, TBC1D10A, FOXA2, F10, IGFBP6, MT1B, CRHBP, SULT2B1, SAC3D1, DHH, INVS, SRXN1, WDR7, DAPK2, RFC2, FAM9A, CBR1, SLC35D2, PAX3, NDUFAF3, TSPAN31, ETNK1, WNT6, SEMA4G, SLC31A1, SLC38A3, EBPL, FAM171B, MAP4K3, PRX, SPATA16, FZD4, SERINC3, LSMEM2, ZNF91, MTNR1A, B3GALT2, TMEM268, CPNE5, PCNA, CCNT1, SSX2, MR1, MYOC, MARVELD1, UGT1A1, DNAJB1, HPRT1, EMILIN1, LRRTM3, SDR16C5, SPATC1L, VRK1, LIMD1, LOXL1, HPN, SEMA3B, PPFIA1, NAP1L2, PLEKHA6, ACVR1, TEKT3, N4BP2, FCF1, CCL11, LRRC41, KRT9, CTSL, SLC34A3, LAMP3, HDAC8, CLK3, CD80, NPAS2, EIF3K, ZDHHC11, CDKL2, RIBC2, CYP2D6, ZXDA, LDOC1, LPAR5, FRMD4A, LEFTY1, RDH10, OXER1, MCTS1, ANTKMT, HMGB1, SPACA3, KRT78, VPS53, TRAPPC1, HMGB3, USP51, CHERP, SIRPB2, C1orf94, MOSPD2, MAGEB6, UBL4A, AR, POU2F1, MED7, TUBB8, SOX9, TM4SF18, CCND1, XAGE2, PHKA1, ANKMY2, HBA2, GNRH2, KCNJ5, IVL, DCC, FADS1, MUC17, AHSP, CDC73, OVCA2, DEPDC1, PPEF2, ALKAL1, NNMT, SH3BGRL, MAPK15, PLEKHG6, OR2A4, PRP4K, SYN1, ATP10A, CDK14, MECP2, BCOR, INIP, EFNB1, DCHS1, SALL3, SLCO1C1, DHX9, WRAP73, CDKN2A, PDZD2, SLC10A3, MXI1, ANP32D, POMC, SYN3, GSS, COX16, CSF2, PDE4DIP, ITGA2B, CDK5R2, PDIA5, DUS2, SUSD1, CLEC12A, SCNN1D, RXFP3, TRAPPC6B, NPC2, MRPL41, BHMT, UBQLN2, SLC22A3, PLAT, PTPRT, IRAK1, LANCL3, UBE2D1, BEX3, WAS, PNKD, EPHB1, CCL16, VPS37A, ALPP, MDH1, GNA14, RSPH3, ADCY7, ALX4, SOX14, MRPS16, AFF2, PNMA5, SLC25A5, CRAMP1, NAIP, LOXL4, GRIK2, HYAL2, FAM161B, ASB12, CPAP, UBE2J1, BIRC2, PEG10, TMEM187, DDHD1, SLC9A7, ECE1, ATP6V1B1, RGS8, SLC12A9, CENPH, BCL7B, GPRASP3, SLC17A1, DSTYK, CALML4, MTNR1B, CTNNA2, APMAP, PIGR, AGXT, RASL11A, ADIPOR2, RABL2B, DNAJC5, GAP43, TIMM13, ATP1B3, VPREB3, CRY2, PAM, ARX, ELN, HTATSF1, DAW1, MORF4L1, MAOA, RAB5C, NPBWR2, OPRL1, IDI1, DLL3, YAF2, FUT3, UBE4A, HHIP, SETD4, ENOX2, PRPS1, COL11A1, CLDN9, YTHDC1, ZNF395, TMED9, TUFM, GPC4, NFE2, HMGN5, LAPTM4A, TMEM147, ELOF1, SAGE1, PEX6, GPC2, SMARCA4, RYBP, CELSR3, WIPF2, COL1A1, POFUT2, ST7L, C1QTNF6, AXIN2, MOSPD1, WFDC2, BAK1, STRC, TFEB, AMMECR1, CSPG4, TNP2, CXCL12, ERBB2, CA4, GSPT2, INTS14, INSR, CALM1, KCTD18, GLT1D1, FHL1, PAFAH1B3, NUDT15, PGR, MCMBP, C22orf31, CCDC171, PCDHGB4, ALDOC, CEACAM1, ARMCX5, TSNARE1, PPP2R3C, TCAP, ZNF593, MTIF3, DPEP3, ASGR1, CENPQ, TEAD1, CCDC42, CD151, HAND2, TFCP2, MTM1, SMPD3, GLUD1, DEFB126, CNKSR2, GK, BEX2, PTGFRN, MRRF, SLU7, TRMU, SMC3, SLC23A1, TMEM38A, PRR11, EPHA7, RUNX2, ENTPD1, RNH1, MAFG, CFP, CALCR, HIGD1A, PRSS35, HLF, SLC25A39, CDKN1A, PADI1, SLC18A3, LRP6, PBDC1, TMEM260, GUCY2F, RNF39, NDUFV2, HEPH, IL4R, CTSA, F8A1, ZNF280C, RPS2, S100A9, SH3BGR, MT1E, BDKRB1, IRX4, KCNH7, MX1, BECN1, MYO3A, LMX1B, SSU72, GPN2, PRRT2, RAB9B, PEG3, PDIK1L, LAMP2, ABCC8, GCC1, FCRL2, TIGD6, MKX, THRAP3, REPS2, PCNX1, SHD, CDC34, IDUA, PBX3, ADARB1, HSPA6, TPPP2, FGG, NLRP10, GPX3, PITPNA, COA7, CD99L2, SYNE3, RPL28, SELENON, HIVEP2, CAMK2N1, ATP2B4, CSAG1, MYF5, PEX12, ELANE, DEFB1, LSM6, CLPP, IL13RA1, CGNL1, TRPC5, FAN1, PRRT1, CUEDC1, ZNF135, SEMA3F, MEIS2, MYH7, MSI1, GPR152, PCDH11Y, PTMA, SERPINE2, LAMA3, VAX2, VNN1, FAM120C, ENPEP, NUP54, NEBL, GTSE1, ARSA, MS4A6E, EYA1, C1QTNF1, ARL1, TEKT1, NT5C2, BCL2L14, RAB25, C1QC, SIM1, CACNG3, HAND1, DKK3, PNOC, PPP1R36, ANKH, THOC6, TCF21, SORBS3, BCAM, ANOS1, LAMB2, STRN4, GNPNAT1, DDAH2, PMF1, CTNND2, PRLHR, RBMS1, PALM2AKAP2, MED12, PVALB, SOX1, CDK20, MRPL46, TINCR, FEZF2, A4GALT, JOSD2, OAT, PDIA6, KRT31, PACSIN1, BTG1, KLF1, RGS19, SAA2, ZNF335, SATB1, ORC5, HR, COL4A2, FAF1, MADCAM1, WT1, COPS7B, BATF, KCNE5, VTN, KIF23, PRPS2, FANCE, NME8, LOC102724197, IMPDH2, PHLDB3, AGTR2, CORIN, KCNA10, LIN7A, XKRX, GNAO1, EDNRB, AMOT, SYTL4, CTNNB1, NUDT4, PCDHB7, PI15, PSMG1, NXNL1, ACOT12, TAFA4, PCDHAC2, ARIH1, SAT1, TASL, USP13, CHAD, RARA, FNDC7, NSMCE3, IFI35, FERD3L, ENTR1, PCDHGC3, GCM2, THBS4, TSPAN7, CPXCR1, NSMCE1, TRIM8, CHRDL2, RLN2, CLTRN, DNTTIP1, TFR2, MPP1, CCIN, LYZL2, SLC22A7, CELSR1, CMPK1, SS18L2, KCNAB3, ZNF672, CDC42EP5, ZCCHC12, ENG, IDS, ZNF625, RBP1, GABRG1, RELN, ACY1, GTF3C6, RBBP7, SLC46A2, HOXC13, ACTC1, PRDX4, AGPAT4, CDK5RAP1, MGAT4A, CACNA2D2, BCL7C, TSC22D3, BAG1, MT1A, FBXW9, SPMIP4, MBTPS2, RAI2, FLRT1, CACNG4, LRRN4, FOXM1, EFEMP2, SRPK3, NR4A2, MORN4, CCL14, PDP2, SSR4, FAM91A1, OR2B6, HABP2, MAD1L1, MOXD1, EIF3C, SERPINC1, AKAP5, ANKRD29, TTC3, TBC1D23, HDAC11, CTSB, SLC6A15, AIFM1, TPSG1, CIB3, IGFBP1, SAMD12, TIGD5, RPL9, RAET1E, PIGY, MYH6, CRCT1, DRG1, VAMP5, MTAP, PTPRO, ZNF223, UXT, CHRNE, TF, ALDH5A1, CCNI, SH3TC1, RETREG2, ZMYND19, SLITRK3, HRK, STIL, ARFGAP1, WNK2, PDE5A, ABCB7, LRRC4, WDSUB1, CHCHD4, ZNF48, CEP20, TCP11L2, EAPP, SLC44A2, CNNM1, KLHL3, YWHAE, NDUFA3, IL37, GLMN, TRHDE, PLPPR4, SERTAD4, PTGS2, NDUFB11, NR0B2, CERS3, GPD1, TMCO5A, BAGE, CD300C, CDKN2B, EFNA5, PAGE1, SCGB2A1, APOBEC3G, GDPD2, OSBPL11, IL17B, CD55, MAGEA12, MAGEE2, SNRPC, MAGEA8, UBA1, LEAP2, ACYP2, LOXL2, ESPL1, ATXN2, NME5, KLHL34, UBE3A, ELOVL1, NDUFAF2, ASB2, GRM1, ODF2, MYL9, CDK2AP1, KCND1, ZNF706, HTRA4, GUCY1A1, MRPL34, ADAM2, NHS, PRICKLE3, ZNF134, UNC5A, IL20RB, SURF4, CSGALNACT2, LPO, NCOA6, MED24, APP, FLT3, P2RY4, LTC4S, APRT, PECAM1, CTDP1, EMD, CLDN17, GPR27, RCBTB2, TREML1, BNIP3, ZNF282, GIPC2, AXL, CHST7, PDE7B, MPHOSPH6, GLRB, TANGO2, NLGN2, GPATCH3, GDF11, RRAGB, FGF19, APBA3, TRPC6, IRS4, MATN2, SHANK2, SCN4B, DAB1, NR1D2, RIT2, FOXD4L1, LYZL6, UGGT2, BORCS6, LIG1, CCL8, AGO2, MAGEA2B, HPCAL1, ZNF600, RGS7, PSMB7, SLC6A7, AIF1, KLK10, HBA1, SYP, GJB1, MYOF, PCSK1, TJP1, ABTB1, HAMP, RNASEH1, ARMCX1, TMSB4X, VANGL1, CFHR1, NLRP12, SOX11, USE1, LIAS, RBPJL, SYT7, VWCE, CD4, TAL1, GABRE, RNF144A, TCL1A, TUG1, NUAK1, ERAS, ERC2, MMRN1, NEIL3, ZNF263, NPR2, CDK2, SLC9D1, PLP1, CDH15, SYT17, GDF7, COL11A2, GABARAPL1, TMT1A, USP11, CRHR1, LTBP3, SCAND1, CD83, SECTM1, SMOX, SUOX, BNC1, EREG, DDRGK1, PRSS1, NPAS4, PRSS3, CHMP7, LRRC75A, ZNF585B, AIG1, POLE4, CKAP5, LIX1, SREBF1, HERC5, PLXDC1, MARCO, NAV2, KCNH5, DCX, ARAP2, SEMA5B, GTPBP2, ZSCAN31, DSG4, ANKRD26, NLRP6, GNPTAB, SRD5A1, GAL3ST1, TMEM59L, KCNE3, OTOP3, ZNF560, NUDT2, ABCD4, SLC32A1, C11orf16, RAB24, PCYT1B, ASZ1, TSPAN16, ST6GALNAC1, PCBP2, CFAP46, MAGEA4, COL19A1, SLITRK2, ARR3, TCP11L1, PARP2, FAM3A, PAQR7, XPNPEP2, GNL2, CETN2, POLR3GL, MAB21L3, KLHL40, DUSP3, MANBA, TMLHE, TCEAL3, ZNF711, TPSB2, G6PD, CHMP4B, DMBX1, PRDM2, GSTP1, MCC, CCDC198, MOSMO, PRKCA, RPRD1A, CLMN, PLEK, MLLT6, SLC16A2, KIFC2, SNX21, FAM219A, TRIM29, EPHA1, CRABP1, FCGR2B, KCNQ5, CHFR, NHERF1, IMMP1L, CHST3, JAML, IL16, SLMAP, PQBP1, MSMB, GPR150
Column: gm567-S6.xls-Data_file_6-Unnamed_1
Caption: 4, which resulted in a signature consisting of 1,829 CpGs (Figure 2, Additional file **6**)  Additional file 6BRCA1-mutation associated DNA methylation signature consisting 1829 CpGs. The signature was derived by combining, via stacked generalisation, 100 cross-validated classifiers using ElasticNet with an alpha = 0.1  Click here for file

Genes (2032): NOL3, RNASE6, PRICKLE3, PCDHB7, ATP2B4, LIMS3, SNRPC, ARMCX1, CHRNE, LOXL2, DNAAF6, MUCL3, FIGN, CFHR1, STAG2, SIM1, DHX9, GPX5, ECE1, CHST3, CCM2L, PRMT8, RPL36A, ASGR1, RPA1, ALPP, RAD54L, TRAPPC10, PRDM11, GPR61, CASR, DAB2IP, OGT, FRMPD4, SH2D1B, TP53TG5, IPCEF1, IL21R, PHTF1, SNX9, CLEC4A, CDKL2, WFDC10B, ORMDL3, BPIFB2, SLC35G2, TANGO2, IGSF9, PEG10, CHMP7, PGAP1, MAN1C1, ILKAP, RAB38, OCLN, VTN, GABRQ, ISG20L2, SYT12, ZMYND19, RFLNA, EOLA2, RNASEH1, VIL1, GCM2, IFNLR1, PLAT, UNC5A, GBX2, RBM10, SYT7, ZNF285, BCL2L14, XKRX, IFI35, DNMBP, PEX6, BIRC2, POU2F1, TSGA13, CTSA, BCL7C, APOBEC2, PRLHR, ARHGAP8, CHCHD4, PAK2, H1-2, SPRING1, TNP2, SCUBE3, BNIP3, CCT8L2, TREML2, GPC2, SLC12A9, SH3BGRL, ADAMTS5, ORC5, ADGRA1, FOXD3, RPS2, NT5C2, SLC35D2, RPL28, FAM156A, GAL3ST1, ARL1, IRX2, DDB2, LIG1, SPSB1, HTATIP2, GPR152, DKK3, IMMP1L, RIPK4, SMOX, VPS37A, ODC1, GRB7, NR1D2, SLC22A7, SLC6A15, TCF21, EGLN2, FBN2, PSEN2, SLC13A5, ZNF202, PSMB7, MPHOSPH6, AGBL2, KLC4, IL10RA, ALDH7A1, RETREG2, BRF1, PLEKHS1, SEC23B, KCNA2, ADAMTSL5, GALNT7, CSTF2, WNT3A, YWHAE, BCOR, SLITRK4, APRT, HOXA6, OTOA, FAN1, A4GALT, GSC2, SLC22A8, COL5A1, LANCL3, CBLN4, EFEMP1, ARHGEF4, IL2RB, THBS2, TRAPPC1, GNL3L, CALY, OR10H3, AGXT, IDS, IGLL1, NT5DC1, DAPK1, ABCC8, PDHA1, TCN2, RB1, GPATCH3, GRIA3, SATB1, DUSP14, INSR, TSPAN31, MS4A6E, CDKN2B, BCLAF1, FUT3, GPR78, NONO, EXOC3L2, DMRTC1, CLEC12A, ZFAND5, DSG4, NDUFAF2, SERTAD4, ZNF454, MUC17, SMPD3, THOC6, NPM2, TMEM59L, SLC31A1, PSMG1, MAP4K2, DLX5, GLUD2, USP11, DDHD1, MOSPD1, BAK1, CSAG1, SLC45A2, FRAT2, IL6, PLEKHG6, CRY2, MAP3K10, HAND2, LAMC3, TFCP2, NR0B2, ZBTB8A, GTPBP2, HDAC10, N4BP2, TFR2, PTAFR, NCOA6, RPRD1A, GAMT, KCTD12, FBLIM1, ATP8A2, DNAJC21, PRKX, CCL8, TCEAL1, LIN7A, KRABD4, NLRC5, ELF4, GPX3, UBTD1, GPR101, PYCARD, TMEM147, CA4, XAGE5, ARF5, RNF152, PLA2G12A, SPOP, HIVEP2, SLC9A6, HERC5, RYBP, CPNE7, NR2F2, LXN, XK, SSU72, CCDC171, CENPQ, WBP1L, EFCAB11, GANAB, SLC9A7, PREX2, DCANP1, C1QTNF6, OTUD7B, YIPF6, MT1X, VRK1, CGGBP1, GK, NEUROG2, GAB3, SCN4B, USP2, BNC1, RDH10, ZNF134, CD151, CRABP1, TCEAL3, CA13, ELOF1, GIPC2, WNK3, SLC2A9, TSPAN16, TRMT2B, PLAAT1, RAP1GDS1, MYOC, MAB21L3, MCTS1, EPHA7, CHAD, RXFP3, GSG1, ANKRD40CL, HAND1, SETD4, SLC29A1, CARD19, SERPINB5, TMLHE, HMGN3, ZNF70, SIRPB2, NDST4, SALL3, ABCD1, GCLM, VPREB3, ZNF304, ARHGAP22, BPIFA1, COL11A2, SAC3D1, S100P, SOX3, LDOC1, MR1, ANGPTL5, PDE5A, PDXK, ETV1, P2RY4, ARAP2, NNMT, RWDD2A, TBXT, RALGPS1, ANK1, ADGRG3, PHLDB3, TSPAN6, PAX5, HR, PHKA2, KLF3, ADAM23, EML4, KRT9, GYPC, SLC35A2, MYOF, CBR3, FBXO16, GNAO1, NDST2, CSTA, HLF, CD300C, LAS1L, VNN1, CXADR, NID1, CCDC198, HS3ST3B1, HSPA6, GUCA2B, SOX11, EFNB1, SH3BP2, ZNF157, PDLIM3, SNAI2, TFE3, KRT73, CST2, MOSMO, CCNT2, SAMHD1, TEKT1, DUS2, TRIM69, PDZRN3, APP, CDO1, ZNF471, SBSN, NSMCE3, CD99L2, UPRT, ZMYM3, FAM91A1, ARHGEF9, TUBB8, REEP4, ITGA8, ELK1, RARA, CD4, DNAJC6, NALCN, FAM43B, DDRGK1, PLA2G2F, ADAMTS19, COL4A2, MYO1C, NAV2, SLC25A5, MXRA5, DMRT1, G6PD, CAMK4, HOXD10, NR1H3, MKX, ALG5, ZNF41, FKBP11, FUNDC2, ENTR1, ERBIN, PAX3, CRHBP, TRIB1, NUDT21, ZNF584, TF, DCHS1, SESN2, NLRP14, ELANE, PDZD2, CST5, TAMALIN, SH2D4A, TSPYL2, AXL, ZNF35, MID1IP1, GDF7, CETN2, SEMA3B, PDIA5, PDE1C, SAFB, FGG, FAF1, PCDH11Y, CCS, MT1A, SPATC1, MARCO, WIPF2, KLC1, DHODH, ARHGAP6, SCARA3, HTR1B, LRRC41, SH3TC2, PCNA, ARHGAP4, TACC2, DNASE1L1, GABARAPL1, FKBP9, MYH6, LIMD2, FZD4, GRIK1, SYN2, HAMP, CTNNA2, BMX, DBNDD2, ID1, RAB25, GPD1, PIPOX, DNASE1L2, AQP7, PIGR, ZNF282, TCEAL2, ADGRG2, NFATC3, IGF1, TMEM187, NEUROG1, KLHL3, PARP2, TYROBP, WAS, LEFTY1, PITX2, XCL2, RLN2, SLC7A3, CCIN, TAB3, PARP16, CCR10, PARM1, CHRD, EPHB1, LPAR5, EMILIN1, GLIS2, LYZ, IMPDH1, PRRT2, HOXB13, FAM219A, ARAP1, XBP1, ZFYVE9, TBC1D23, IL1RAPL2, CKMT2, METTL4, ATP2C1, RGSL1, HCAR3, GNPTAB, PRR5, MMP9, SS18L2, AXIN2, FEZF2, S100A9, GPR25, DKC1, C1orf94, INVS, PLA2G12B, SLU7, PPEF2, SAMD4A, SPINT1, TMEM164, EIF3K, DMRT3, NSDHL, PLXDC1, SULT2B1, SAGE1, CPXCR1, GNMT, PBDC1, CXCL5, SOX9, B3GALT2, MEIS3, KCTD18, ATM, GDI1, RAB4A, FASTK, SCG5, KLHDC7A, LIX1, LRRTM3, RRM2, ART4, COQ7, INSL3, TCEAL8, MTM1, SLC18A1, SLC15A3, DCD, KCND1, HCN1, SYTL4, CHRDL2, TCL1A, ZCCHC12, CDK7, ST6GALNAC3, PHF6, ICAM2, ACOT12, DUSP15, VSNL1, GLT1D1, LPAR2, FTSJ1, KLHL23, NEFH, ETNK1, MMP24, ASAP1, WARS1, GPR27, GPAM, SEMA4D, RASSF1, ZNF180, GRK5, PIGA, PRPS2, ERC2, CDKN1A, APOL1, MACROH2A2, FMR1, SCNN1B, ZNF48, ZFX, RAI2, ADARB1, FLT3, CLCN1, PTN, CLEC14A, THEM6, ARC, KCNQ5, NUP54, PHKA1, PTGS2, MRPS16, SRGAP1, DAPK2, PTGDR, FNDC7, COL11A1, CLCN5, MED12, GALNT4, GTF3C6, LONRF3, BMP8A, GLA, DHH, MCM7, DDO, SREBF1, MRPL12, ST6GALNAC1, JOSD2, RP2, PDE4C, SNX4, ODF2, CERS3, IRGC, MAGEA4, UPB1, SLITRK3, SYAP1, PIGY, ZXDA, HBA2, PPFIA1, NDUFA3, MRRF, MOSPD2, PLCB2, CELSR3, RELN, UXT, ZNF75D, CDH22, PRKCA, MYO3A, OR7C1, PI4KB, NOX4, ADGRE3, GNAT2, LPO, FCGRT, DNAH3, WDSUB1, NME8, RIMKLA, SRD5A1, NXN, GNPNAT1, DNAJC5, TSPYL5, EPHA1, GPN2, GFOD1, KCNH7, HSPB8, FGD1, ZSCAN1, IRF2BP2, LCN6, CDC73, CEP20, CPNE5, PCDHGB4, IVL, HTRA4, WNT10A, RAB42, C1QTNF3, SMG7, OTUD5, COL5A3, BECN1, NPBWR2, OVCA2, TRAPPC6B, PRDM2, PCIF1, ESPL1, SPAG6, LIMD1, SOCS2, HNF4A, ITGA2B, VAMP5, APBA3, SMC3, CCND2, STRBP, SERINC3, GHDC, NHS, NSMCE1, RLIM, RPGR, GCC1, CFAP46, ATP6AP1, HP, GUCY1A1, PLD4, PTPA, ZNF667, DRAXIN, PCDHGB7, GPR75, CSF2, WDR37, CES5A, DNTTIP1, CLDN16, LEFTY2, GSTP1, FGF19, NLRP10, ZSCAN31, MICAL1, ITIH6, EMILIN3, NDUFAF3, DNAJB1, UBE2J1, RRAGC, GPR21, TUBB3, DCX, TRAF5, CTSB, TEX13B, MMRN1, SRPK3, RGS8, TCP11, RCN1, UGGT2, HMGN5, GNAS, WT1, TASL, MORN4, CACNA2D2, VBP1, FOXM1, PSD, PGRMC1, CD22, RNF138, F10, HOXB2, LRCH3, CPAP, TUFM, CLK3, ZNF177, BRINP2, GLRA3, ANKH, MMGT1, GPRASP3, SLC16A2, IMPDH2, UGT1A1, BEX1, ROPN1, SCML2, VPS16, ATXN1, CTSK, SLC17A1, OSBPL10, TRPC6, RSPH3, GUCY2F, CTDP1, PTCH1, GPR26, ERBB2, SH3TC1, KCNQ1, LRRC25, C8A, ANTKMT, WNK2, OSBPL11, RPL10A, SMS, PIN4, HK2, L1CAM, MSI1, ABITRAM, TJP1, C22orf31, CRCT1, TRIM51, NDUFB11, AMMECR1, HEYL, UCK1, SLC9A2, WWC3, CASK, RRAGB, LOXL1, TAF1, PIM2, DLL3, SNX18, GPR42, TM4SF18, LRRN4, NT5DC3, TGFBR2, KCNA3, EDN3, FRMD4A, ZNF77, SNTB1, PCYT1B, PILRA, MTAP, CLTRN, MAGEE1, APOC1, CGN, HTATSF1, NR4A2, CDC42EP5, CALML4, RGS19, FAM186B, CCDC80, GLRA1, BCL2L2, ZIM2, STK3, AFF2, CNNM1, INTS15, VGLL2, COX16, EIF3C, CDC25A, METRN, GPC6, TBX22, SLC22A3, PLD5, RPP25, CD40LG, FXN, ZNF585B, GLUD1, DAPP1, BEX3, CCL14, AKAP4, PDZD4, PTPRO, ATP6AP2, ZNF600, NEO1, SLMAP, PRRX2, SLC7A10, DST, SGCB, JADE3, TRPC4AP, GPC3, ZNF592, TLR9, CAMK2N1, CSRP3, TUBB2B, GGT5, TMEM131L, SRPX, PCLAF, CHFR, OSCAR, SUOX, FAM50A, CRMP1, MON1B, S100A8, MPG, FOXD4L1, ZNF575, TCP11L2, SNPH, ZNF135, ZNF395, GAS2, CR1, AQP8, PAGE5, SECTM1, NUDT2, HSD3B1, FCGR2B, POFUT2, RBFOX2, ST7L, LSM6, SNX12, RFC2, MADCAM1, FBXW9, ACTL6A, CDC34, TTC3, C1QC, ZNF672, PACSIN1, NTRK1, LHPP, INHBE, RBMX2, ZNF335, SSX2, PSMD10, NPDC1, ENPEP, KCNAB3, ACOT8, NKAP, SLC18A3, IMPACT, TFPI2, RAET1E, PSENEN, WNT2, MMP2, RAB22A, EFNB3, GLMN, IL20RB, RBBP7, RCN2, NUDT15, ZNF625, CHDH, ATMIN, TSSK3, POLR3D, KRT31, SLC67A1, PBX3, TMCO5A, SPI1, OCRL, OTOP3, SHD, PHF8, STRC, ANOS1, NLGN2, TIAL1, HDAC8, XPNPEP2, TMEM47, DEPDC1, DEFB1, TINCR, SERPINE2, SPATC1L, POU3F1, RUNX2, LEP, KDF1, UAP1L1, COL19A1, FOXA2, FGF12, ARX, TLE1, KCNH5, PIR, CDK14, RTL8C, ALX4, ENO2, GNB3, PADI1, TCF19, NKX2-2, INIP, NLRP12, MAPRE3, FANCE, KCNE5, MPP7, RXRA, C16orf54, PAGE1, ABHD8, BAG1, SLC34A3, JAML, MTNR1A, IL6ST, ACY1, SPATA16, YTHDC1, EREG, ABCD4, VAX2, SLC49A4, CSGALNACT2, LAMA5, KLHL34, TSPAN7, IGDCC4, TIMM8A, SESN3, SULT1C2, VWCE, CDK2AP1, IL16, FGF18, ZNF263, ARSK, PCDHAC2, FAM9C, WDR45, CSPG4, SLAMF1, LDB1, CFP, STAP1, ATP6V1B1, IDUA, FAM171B, GAP43, VAX1, CCNT1, FERMT3, DDX17, CNGA3, CD55, SCAND1, AR, FGF11, TAL1, USP13, ZNF593, RSRC1, LOXL4, DSE, PNOC, ATP10A, NUS1, PBOV1, DOK3, SOX14, UBE2A, FAM216A, PMP22, MTMR1, AIM2, LAMP2, FCF1, CDX4, MCC, UBALD1, PNKD, TLR7, MAN2A2, MSMB, THRB, SLC44A2, SPDYE1, CTSG, EBPL, ANKRD29, HSPB6, HBEGF, GNA14, IRAK1, LTC4S, GJB1, PSD2, ZNF155, TENT4A, HCN4, DKK1, RASD1, PTPN13, H3-4, OPRL1, MRPL46, GPC4, MT1B, CDK20, LTF, TEP1, APOBEC3G, SCN7A, DYNLT3, LSMEM2, OLIG2, PIGM, NDST3, ARTN, ZNF280C, BCLAF3, ANP32D, CBX3, RAP2C, RAB34, TAFA4, NLRP3, CTNND1, ENTPD5, MAGED1, SSR4, PCSK1N, ESM1, B3GAT3, OR1F1, TMED9, HPCAL1, C6orf118, NPR2, HIGD1A, NR0B1, TENT5B, TREML1, RLN1, COMP, MXI1, SLC5A12, NCOA2, SOX1, CTSL, PAK3, CHST7, MBTPS2, DDAH2, SFRP4, HDAC11, ANKRD26, ACSL1, AK1, EFNA5, MEST, AIG1, LAIR1, ASZ1, FLCN, CD163, MAPK15, KLF1, PVALB, HEPH, VKORC1, PLGLB2, EYA2, TMEM268, MTCL2, RNASE3, CA5A, ENTPD1, UTP14A, CHD1L, GDPD2, BAGE, AGXT2, CLMN, NME5, MTNR1B, CDK2, ZBTB33, NFE2, TEAD4, NEK3, IGSF11, CDK5RAP1, GNRH2, ADPRM, LYZL6, UBQLN2, HINT2, STEEP1, RPL39, DLG3, APBB1, SELENOP, RAB5C, GPR150, NPPC, PDE4DIP, POLE4, THAP11, MCMBP, IL1RAPL1, SYN3, BORCS6, IL1R2, GRM1, PFN2, NPAS2, TNFRSF10C, MAP2K1, FCN1, GABRA3, DTX1, PRDX4, CGNL1, TMEM42, BCAP31, GDAP1L1, LRRC4, ASB2, CBR1, MTIF3, IGBP1, TRIM8, MECP2, PRSS1, DMAP1, RCBTB2, EOLA1, RALGPS2, ICA1, SLC32A1, PGR, SLC46A2, MLLT6, KCNK12, LDHC, PDIK1L, HUNK, ADAMTS6, ANKMY2, MATN2, SPRR3, GPRASP2, SELENON, MSL3, ZNF572, SLITRK2, TCEAL9, FAM3A, AGO2, LETM1, SORBS1, ZBTB25, SLC16A14, TRIM36, ACBD6, CTAG2, HS3ST2, ZNF706, RBP1, IRX4, PTMS, SPINK2, PDP2, ADAMTS15, ITPRID2, MAD1L1, SPOCD1, KLK10, FOXL1, SPACA3, UGT1A6, CLPP, PPP1R13L, ACTB, COPS7B, DYRK1A, NELFB, APEX2, FUT1, PTGFRN, SOCS1, CENPF, KIFC2, BCORL1, UBD, SLCO1C1, PLP2, ACTRT1, NMBR, SACK1A, TP73, ARMCX4, MRPL34, SREBF2, ZNF711, AGTR2, HACE1, LSAMP, EPG5, HPRT1, COL18A1, RNF144A, YAF2, STARD8, KLHL21, ANXA4, RASL10B, CHERP, PKP3, CYP2D6, CRAMP1, ZNF560, CCL27, SUSD1, FERD3L, P4HA2, NRXN1, RIT2, HNRNPU, ASIP, CEACAM1, OPHN1, PITPNA, AIF1, TIMP3, RIBC2, HMGB3, PEX12, SASH3, MYCN, RNH1, KCNA10, ATP1B3, CAB39, ARRB2, FHL1, GDF11, GATA4, HBE1, PCBP2, OGA, TMT1A, LAGE3, CACNG3, CUL4B, RAC3, TESMIN, RBPJL, DMBX1, SMAD2, IL4R, PLP1, LMO2, FZD9, VGLL4, ZNF91, ACVRL1, MTCP1, RAB33A, TPPP2, DAB1, GPALPP1, THRAP3, ENOX2, MED7, UBA1, TEKT3, BEX2, IL17B, IL13RA1, LOC102724197, IFNL1, MRPS2, PTPRT, IGSF1, HTR3D, CDKN1B, HOXD4, MAGEB6, UST, ANXA8, KRAS, SERPINC1, SCNN1D, ID4, GSPT2, CPNE8, PNMA5, BCL7B, SNX21, NKX3-1, MID2, TPSG1, SEPSECS, SKA1, NUP98, GMEB2, PRDX1, CD83, PRRT1, C1QTNF1, TGM4, GNL2, EBP, SERPINF1, SNAPC4, TAFA3, USP51, HSD17B10, TLR2, CXCL12, TFEB, THEM4, TIGD6, RPL9, OR2A4, MCF2L, ADAM2, PRR11, IER5, NAT2, TRMU, IGFBP6, CD302, SAT1, ZNF385D, F8A1, SCGB2A1, TMEM185A, PRPS1, TCAP, EYA1, RPS6KA3, THBS4, CORIN, LAMA3, LAMP3, MOXD1, ROBO4, NUDT4, TFAP4, AHSP, EPPIN, POU4F2, TMEM38A, TMEM255A, FAXDC2, GBGT1, CCND1, RAB24, SLC9D1, ZNF449, NCF1, PCDHGC3, PPP4R4, HMGB1, REEP2, OSBPL5, MTARC1, EDA, ATP7A, RAB9A, SCRT1, SURF4, SLC25A10, PLAGL1, BTG1, TRPC5, DHX40, DSTYK, TMSB4X, SLC30A2, CCDC42, CNFN, OAT, SPMIP4, CCL11, EAPP, EML1, ABCB7, SYN1, FCN2, GAK, PCDHAC1, TECR, FAM9A, UBE2D1, MRPL41, PPP2R3C, CIDEC, GRIA4, CYP1A2, TSSK1B, CLDN17, TBC1D10A, MAGEB2, SORBS3, AKAP5, NHERF2, BAALC, CD59, ZNF287, CPNE2, WDFY3, USE1, MDH1, COX7A1, SLC18B1, NEBL, PRP4K, HNF1B, SH3BGR, GABRE, BCAM, CALM1, GPR160, COL8A2, PAM, HABP2, BRCC3, MAGED2, CD82, CELSR1, SOX17, SYNE3, CREB3L3, REPS2, ABCA2, FBXO39, RTKN2, SLC3A1, TEX101, ALDOC, CALCR, CD80, SCYL1, ELOVL1, CDH15, CHRDL1, SH2D1A, MANBA, PDE3A, STAB1, PLPPR4, OFD1, CHMP4B, NDUFV2, GPR62, SCML1, ACTC1, WRAP73, IL12RB2, P4HA3, PDK3, FYB1, LIAS, AP1G2, TRIB3, ST6GAL1, RASGRF1, DRG1, RIPOR1, ARFGAP1, APPL1, UBE3A, COG8, AIFM1, OR12D2, MRAP2, HPN, KIF4A, AJAP1, MAFG, EDNRB, MPC2, ACVR1, TGFBI, PRSS3, MAD2L2, POLR3GL, PDE7B, DNMT3B, CTTNBP2, ALKAL1, GALNT1, SIGMAR1, RBMS1, LEMD2, ZNF83, DIRAS3, CYP27B1, NSMCE4A, DEFB126, CLDN9, FOXO4, MALL, CRIPTO, ADAM33, FAP, GSS, PMF1, CTNND2, MANSC1, FOXG1, SYT17, SPTSSA, MX1, MC3R, MGAT4A, APC, CYGB, LURAP1L, NPAS4, PRSS35, RABL2B, GABRG1, TMEM25, EMD, POMC, VANGL1, PFKFB3, SRXN1, AVL9, EPB42, LMX1B, TMEM260, IL2RA, ENG, TCP11L1, HRK, DACH2, KLF8, MTMR8, SEMA4G, CCDC106, WFDC10A, CIB3, FLRT1, TM4SF5, RPL10, RSPH6A, SERPING1, NOTCH4, EPHA5, GALNT5, TPSB2, LEAP2, TRIM31, GRIK2, CHODL, CCR8, SNTA1, USP6NL, NXNL1, MAP4K3, PI15, MPP1, IDI1, EHD4, LCORL, ARMCX5, PRX, STAC2, PALM2AKAP2, CAB39L, CUEDC1, RSPH1, ALDH5A1, UNC5C, NCF4, AGPAT4, TPK1, TWIST1, ASB12, SLC10A3, MAGEA2B, CKLF, PRKACA, ACSBG1, NKX6-2, SLC26A8, CDK5R2, ERAS, SSTR4, CCDC22, BAP1, PORCN, STIL, STRN4, ADAP2, BATF, MYO1E, GNLY, KRTAP19-7, PRG2, CBFA2T3, NAIP, TM7SF3, DAW1, UHMK1, TMEM41A, FAM120B, EFEMP2, ARAF, BRWD3, CYP4X1, NHERF1, KCNJ6, SLC45A1, IL37, ZDHHC15, SEMA5B, SGCE, HGFAC, ADCY7, CNOT6, CASP10, H2AB3, TSC22D3, RAB32, LRRC75A, LIN28A, NR1I2, ZDHHC11, ANO10, SOSTDC1, DPH7, FAM13A, ADAM19, WFDC2, PRAF2, ARR3, EPM2A, FPR2, RASL11A, PIP4K2C, PCNX1, ZNF540, POU3F4, SHANK2, PAQR7, SIGLEC10, CTNNB1, ZNF197, SCGN, SGPP2, DSC3, CACNG4, ACOT11, WNT6, SFTPD, IGFBP3, GOT1, WDR7, PDIA6, HMBOX1, ATP2B2, APMAP, C11orf16, CAVIN1, SDR16C5, FCRL2, PCDH12, ACYP2, SYNE2, CYP26C1, ATRX, RBMX, FGD2, CENPH, FLNA, GPR83, CPXM2, NOL7, SBF1, ACAP1, MED24, ZNF22, NLRP6, CDKL5, MYOD1, ADIPOR2, SGMS1, GGA1, SYP, AMOT, EMCN, CLIP2, ST6GALNAC4, LONP2, ZNF569, PDE6C, MRPS26, KIAA0319L, DIAPH2, SLC7A6, POLA1, GYS2, FLVCR2, MCF2, MEIS2, ZIC3, LAPTM4A, XIAP, PLEKHA6, ADRA1D, SLC25A39, CBFA2T2, NSMF, ZNF536, SH3GL2, NDUFA1, SCO2, TIMM13, CRHR1, CNTNAP3, KLHL40, UPF3B, CCNI, TRHDE, ITM2A, IL2RG, MYL9, MORF4L1, TSNARE1, ARSA, LAMB2, SST, HBA1, C3orf52, NPC2, KRT78, ADAMTS1, SLC22A17, HPGD, FAM161B, IL1B, CCL16, CENPI, EPHX1, LDHAL6A, ZNF875, ACAP3, NOP53, MYH7, ELN, BMP4, HERPUD1, BHMT, PAFAH1B3, PPP1R36, CARD11, RELB, CNKSR2, MTMR11, PTMA, SKP1, IRS4, ABCG4, NEIL3, PNCK, TIGD5, KCNE3, SP6, CADPS, SAA2, OR2B6, TMEM171, CYP4Z1, NRSN1, PPP1R1B, ERBB4, PECAM1, MAGEE2, PLAC1, MAOA, SUV39H1, OXER1, MARVELD1, LTBP3, STEAP2, PNPLA2, FSHR, ZNF223, HOXA7, CMPK1, SMARCA4, ARIH1, EFCC1, PCSK1, PELI2, CDKN2A, MSN, ITPR3, DPEP3, PLAAT5, PLEK, RNF39, CD24, IDH3G, HOXC13, TMEM59, ACTL6B, PCDHB15, HECW1, ABCC5, NUAK1, TTC4, RBM3, KIF23, PLXNA3, ATXN2, DNAJB8, ESX1, ZNF613, WDR44, ZP2, MPZL2, TUG1, SAMD12, CKAP5, NOL4, TRIM29, ACSL4, LYZL2, FFAR2, RNASE8, FAM120C, PROX1, RPL8, MRGPRX1, SDCBP2, NFXL1, MAGEA3, SMARCA1, VN1R2, RBP5, MAGEA8, FCGR1A, OR12D3, XAGE2, GTSE1, PQBP1, GRM7, GRIK5, CDH8, MT1E, EGFL7, UBL4A, MAGED4, P2RY2, DDX43, TCF3, MAGEA12, INTS14, GPR18, RAB9B, GIMAP4, HYAL2, UTP20, ABTB1, DCC, PEG3, CACNG5, LRP6, ABHD16B, RGS7, BPNT2, PLPBP, FADS1, ARHGEF25, DUSP3, CDK17, MYF5, GLRB, PSG5, NAP1L2, SLC38A3, MMP14, BCL2, PPP3R2, COL1A1, SEMA3F, KCNK10, SLC6A7, UBE4A, STK38, TMEM54, KCNJ5, BDKRB1, KSR1, PGK1, MYBL2, PNPLA4, COA7, SLC23A1, HHIP, WDR13, NOSIP, VPS53, OLFM1, NRXN3, SLC25A14, IGFBP1, TIMP1, TEAD1
Column: gm567-S5.xls-Data_file_5-Unnamed_1
Caption: We analysed DNAme of 27,**5**  Additional file 5Top ranked 2514 CpGs in white blood cells associated with BRCA1 mutation. These differentially methylated CpGs were identified based on their β-value methylation profiles. This was done via a multivariate logistic regression that was adjusted for age, batch and the presence of cancer. To correct for multiple hypothesis testing, the false discovery rates (FDR) were estimated using the q-value analytical procedure available through the R qvalue Bioconductor package  Click here for file

Paper: PMC4110671
